Paper: PMC10205723
Gene lists read by software from the paper's tables and supplementary files (Rummagene). Names were converted to human gene symbols, whatever the organism studied; row order is not kept.

Column: 41467_2023_38565_MOESM5_ESM.xlsx-Table_S2-3_true_positive_list-Gene_Name
Caption: A total of 1634 and 188**2**  Dataset 2
Genes (1131): COX14, TRMT10C, THNSL1, UQCC4, ENDOG, CA5B, PARL, ETFBKMT, TMEM65, MTFP1, FDPS, PRDX4, BAX, AADAT, AIFM3, OXNAD1, SFXN4, NIF3L1, PCCA, AMACR, NDUFV2, TIMM22, SLC25A24, PITRM1, SIRT4, MARCHF5, SLC25A42, C2orf69, ACSM3, THEM5, TRNT1, L2HGDH, ACADM, DUT, AK3, MRPS10, SDHAF2, SLC25A13, TOMM20, ACSM4, PINK1, COQ6, TRMT61B, RMND1, ABHD11, EXD2, FKBP8, LACTB2, SLC25A43, PHB2, PAM16, COX7B, SLC25A33, MPST, CPT1B, MIEF1, POLG, ADCK5, LDHAL6B, GRHPR, NAGS, PGS1, ETFDH, ETFB, TOMM34, VARS2, SLC25A19, MAIP1, REXO2, EPHX2, TIMM10B, METTL5, RHOT2, IFI27, MRPS9, ARF5, BCO2, NDUFB5, NIPSNAP3A, HDHD3, FAM185A, TOMM7, DHODH, LACTB, LETM2, MRPS11, PPIF, ACAD8, DMAC2L, RAB5IF, ATP5MC1, RTN4IP1, MRPS7, CPS1, STAR, COQ8B, FDX1, ACSF3, PRIMPOL, LONP1, HADHB, SARS2, WARS2, MT-ND6, ECI2, COQ3, OGDHL, COX5B, MTERF4, MRPL11, MPC1L, SERAC1, MFN1, SPATA19, LYPLA1, MT-ND4L, HSD17B10, MCCC2, COX6A2, NIPSNAP3B, AIFM1, NAXE, FASN, ARMCX2, MRPL54, TIMM17B, ACSS1, COX8A, PDHA1, MCEE, TMLHE, ATP5MG, PABPC5, YME1L1, TXN2, HAO2, MMADHC, MCUR1, MMUT, GPX4, IARS2, CPOX, ATP5PB, OXSM, MRPL36, SUOX, TMEM126A, NUDT13, MECR, CHDH, PAICS, COA5, PDHX, ME2, SLC25A27, FDXR, NDUFB8, MTARC1, NADK2, UQCRH, LETMD1, NIT1, IMMP2L, SLC25A39, CCDC51, PCK2, POLQ, ACOT11, ARMCX3, OGDH, CBR3, ACAD10, MTIF3, NDUFV1, PHB1, SLC25A47, MTERF2, MICU2, FUNDC2, BAK1, ALAS1, SLC25A25, NDUFAF7, CA5A, NTHL1, MTX1, SLC25A38, UQCRC1, AKAP10, UQCC3, PRELID2, FUNDC1, SPHK2, ABCB6, PARS2, TUFM, DIABLO, NUBPL, NDUFA1, ALDH1L1, SUCLG2, ISCA1, ACAD9, METTL4, IDH2, HSDL1, THEM4, NUDT8, PDSS1, ACADS, CMC1, PRXL2A, COX19, TTC19, ACOT13, ATP5PD, HSPA9, TDRKH, ACSM5, CHCHD6, TST, NDUFC1, TACO1, NFS1, MT-ND2, PDHA2, AFG1L, PPTC7, NT5M, COX7C, ATP5MC2, MTG2, NLRX1, MRPL38, TIMM8B, ATPAF1, CMPK2, MRPS35, TFAM, SLC25A5, ATP5F1C, SLC25A4, ACSF2, PRELID3A, PRDX6, TIMM9, FDX2, MRPL57, PPM1K, COA1, MLYCD, MRPL53, RDH13, SLC30A9, TWNK, MRRF, METTL17, DHRS1, PDK2, MRPL27, GFM2, FASTKD4, ATP5PO, NDUFAB1, LDHB, ALDH6A1, NSUN2, PMPCB, TOMM40L, MICU3, FASTKD3, SLC25A14, DNLZ, PMPCA, BOK, TSTD3P, AKAP1, MIX23, RPIA, ACCS, MIPEP, SLC25A35, MICOS10, PRDX2, ALDH9A1, DNAJC19, PDP2, COXFA4L3, MTHFD2, MRPS5, ACO2, TRIT1, MRPS21, ERAL1, PET117, FAHD1, ALDH2, NDUFA3, MTPAP, FPGS, MRPL1, COA7, FECH, TOMM6, CKMT2, PDP1, MT-ND1, MRPS22, ABCB10, GARS1, TCAIM, TRAP1, KARS1, SLC25A6, NDUFS3, SMIM8, COQ9, ME3, HTATIP2, SURF1, UQCC1, LYPLAL1, ECHDC2, SPRYD4, MRPL2, SLC25A51, COA3, PNPO, NDUFV3, RPUSD4, MMAB, GDAP1, ECHDC1, HAGH, PDK1, MTX3, MICOS13, MT-ND4, ACP6, COQ10A, DCAKD, OXCT1, NDUFC2, SLC25A45, SLC25A44, TRMT1, NDUFS5, COX11, MTERF3, ATPAF2, PICK1, COMTD1, BBC3, SDHC, MRPL40, MRPL22, PRELID3B, MTHFS, ATAD3A, OMA1, SFXN5, MGME1, AASS, IDH3A, DHX30, MRPL45, MCU, DLST, COX16, PREPL, ARMCX1, MRPL52, MRPL39, SLC8B1, TMEM143, YARS2, TRMT5, AK4, SLC25A10, PARK7, YRDC, GSR, GLS2, SLC25A29, MT-CYB, GADD45GIP1, GATC, MRPL9, HIGD2A, HIGD1A, ABCD3, PDK4, MRPS33, GOLPH3, NDUFB4, ANTKMT, FASTKD1, SELENOO, SLC25A28, PUSL1, MGARP, SLC25A34, DNA2, AGMAT, ELAC2, MDH2, TFB1M, OXLD1, MCCC1, STOML2, SLC25A48, MRPL58, PRDX5, OPA1, GLS, FASTK, ALDH3A2, ATP5MF, POLB, ACOT2, TIMM23, SLC25A20, SAMM50, ECHDC3, BCL2L1, COQ5, TMEM205, LRPPRC, MSRB2, DMAC1, DNAJC30, TOP3A, STOM, MRPL16, NIT2, FOXRED1, SQOR, NUDT2, MRPS30, CASP9, MRPS18B, PNPT1, MRPL49, MRPS23, LIAS, POLRMT, SMIM20, C6orf136, ACADL, ACSL6, ACSM2B, LYRM9, DCXR, SPG7, MTRF1, COQ10B, OAT, ATP5F1A, PC, THG1L, COX18, SARDH, NDUFA12, NDUFS7, ATP5F1D, BCKDK, MRPL3, PPA2, MTHFD1L, PTGR3, ABCD2, BNIP3L, MTRES1, TIMM8A, ACOT9, SYNJ2BP, GATM, TIMM13, SMDT1, C5orf63, CRLS1, MRPL41, TSFM, ARL2, GUK1, ETHE1, DBI, ATP5IF1, VDAC1, COX20, ACLY, SLC25A32, OSBPL1A, CPT2, SPR, OXA1L, SPATA20, TEFM, SDHAF3, CYP11B2, HMGCS2, MPC1, SOD1, CHCHD5, AK2, MRPL47, GPX1, NSUN4, MYG1, COX15, SIRT3, ASPNAT, PEX11B, SPIRE1, MRPL21, SLC25A18, BCKDHB, BCS1L, PXMP4, COA6, AKR7A2, CMC2, RPUSD3, MT-CO1, MCL1, FAHD2A, OGG1, GPT2, MCRIP2, CYP27A1, NDUFS1, PHYH, MTX2, MSRA, NDUFB2, AFG3L2, MRPL42, COA4, PRORP, GLUD1, COX6B1, PCCB, PUS1, ACSM1, PLD6, NLN, MRPL35, HTRA2, GCAT, POLG2, PRODH2, COX8C, TXNRD1, NDUFB10, ISOC2, MTG1, HCCS, MRM3, MPC2, COQ7, ABAT, UCP3, UQCR11, PXMP2, MT-CO3, AGPAT4, MRPL18, FH, BCAT2, PMAIP1, SLC25A46, MRM1, HARS2, FARS2, SSBP1, HIBCH, XPNPEP3, SLC25A1, USP30, ABCD1, GTPBP3, MRPS12, DNM1L, UCP2, SLC25A16, ETFA, DAP3, MRPL19, GSTK1, ATAD3B, GLOD4, CS, UQCRC2, COX5A, HOGA1, PTCD1, HDHD5, CHCHD7, MRPL20, DDX28, CHCHD4, NT5DC3, ADCY10, COX7A2, MPV17, TOMM20L, NME4, CPT1A, GATB, FHIT, C8orf82, MRPS17, RCC1L, MFN2, NDUFS2, PDF, PLSCR3, CBR4, OCIAD1, DHRS4, SERHL2, SPHKAP, SHMT2, SLC25A40, PTGES2, IVD, FASTKD5, FXN, NDUFAF1, GCSH, SFXN3, HEMK1, CHCHD1, TIMM10, AGPAT5, ARMC10, PGAM5, SLC25A3, CYB5R3, MRPL17, ATP5MJ, SEPTIN4, PRKN, TMEM70, MTRFR, QRSL1, UQCR10, MUTYH, LETM1, STYXL1, ABCB8, FTH1, HSDL2, CPT1C, NDUFA5, SLC25A37, MTFR2, PANK2, STARD7, HADH, ISCA2, IDH3G, HIBADH, TOMM22, NSUN3, NUDT9, ALKBH1, MRPL14, MIGA1, PDSS2, NME3, METTL15, SLC25A12, NMNAT3, HTD2, BID, EHHADH, NDUFS6, ACSM2A, NDUFA7, SLC25A26, CMC4, ALDH4A1, OPA3, GUF1, LARS2, PTRH1, NDUFB7, TMEM14C, MICU1, GLYCTK, CHCHD3, IDH3B, MRPS6, TOP1MT, ACAD11, TRIAP1, PDE12, SLC25A23, AARS2, UQCRB, CDK5RAP1, PISD, HSPE1, TOMM40, PIGBOS1, COX6A1, BCL2A1, DLAT, TIMM29, TMEM177, SDHD, ACADVL, LIPT2, MRPL4, PTCD2, OXR1, NFU1, SLC25A30, TIMCC, GPAT2, MRPL13, COASY, NDUFB11, BCKDHA, SUGCT, MRPS18C, MT-ND3, MRPS34, DNAJC4, RMDN3, CASP3, UNG, BCL2L2, ACACB, SDHA, AUH, NAXD, GRPEL2, MRPS25, NRDC, MTCH1, ATP5PF, NOCT, PYCR1, COX6C, NME6, HSD17B8, MSRB3, HSCB, NEU4, MIMS1, COQ8A, BCL2L13, SCO1, SETD9, GPAM, AGXT2, TIMM50, NDUFAF6, GRSF1, AHCYL1, NDUFA9, MRPL46, LIG3, TMEM186, ABCB7, HMGCL, MRS2, AIFM2, DNAJC28, TRMT2B, POLDIP2, MRPS26, CYP27B1, DGLUCY, PYCR2, PCBD2, CARS2, SLC25A31, PRKACA, LYRM2, NDUFA13, PRODH, MRPL28, SCO2, QTRT1, ATP5MK, SLC25A53, ECSIT, ARMCX6, METAP1D, DHRS7B, SIRT5, CRY1, MRPL51, RARS2, TOMM70, MGST3, AURKAIP1, MRPS18A, HINT3, ALDH18A1, CYP24A1, ABHD10, FTMT, DECR1, NIPSNAP1, ADHFE1, MCAT, TOMM5, MOCS1, GFER, ACOD1, PNPLA8, ACAA2, ACAT1, COQ2, NARS2, MTRF1L, PDPR, UQCRFS1, ALDH5A1, TAMM41, ECH1, RECQL4, CHCHD2, CRAT, GTPBP6, MTO1, UCP1, BNIP3, AMT, NDUFA10, NBR1, ANGEL2, MT-ATP8, PYURF, COX6B2, ALDH1L2, MRPS2, SDHB, RAB24, TIMM44, NDUFB9, OSGEPL1, ATPSCKMT, MTIF2, MARS2, PTRH2, BOLA1, MRPL37, MRPS31, SLC25A22, BLOC1S1, PDHB, COX4I1, HPDL, SLC25A36, CISD3, MAOB, SUCLG1, AGK, NDUFAF2, FKBP10, BCL2, IMMT, TIMM21, MGST1, LAP3, CYP11B1, QDPR, SLIRP, ATP5F1B, GLRX5, CLPP, NUDT6, SDHAF1, MCUB, PTCD3, ISCU, APOOL, MT-ATP6, MRPS14, SDR39U1, BCL2L10, ALAS2, IMMP1L, NDUFAF4, GLRX2, DHTKD1, HINT2, BIK, ATP5MC3, HSPD1, NUDT19, MRPS16, TSPO, COX4I2, CISD1, HEBP1, PLGRKT, CEP89, KGD4, METTL8, GLDC, MT-CO2, MRPS24, GRPEL1, COXFA4, BPHL, FIS1, GLYAT, DMGDH, DLD, MT-ND5, MRPL10, UQCC2, OCIAD2, LIPT1, RHOT1, IDE, FLAD1, COX7B2, LYRM1, PDK3, GLUD2, PDE2A, NDUFAF3, EFHD1, ATAD1, MRPL15, CRYZ, VWA8, NDUFB1, TXNRD2, MRPL43, OXCT2, TMEM126B, BAD, FBXL4, SCP2, COX17, PTPMT1, SPTLC2, CLPX, AKR1B10, TFB2M, MPV17L, DNAJA3, ACSL1, NOA1, SUCLA2, APOO, DARS2, PRDX3, ETFRF1, COX10, MRPL24, UQCRQ, RDH14, MRPL55, NDUFB6, ATP5ME, NDUFS4, MACROD1, FASTKD2, MRPL44, MTCH2, RIDA, PIF1, YBEY, MIGA2, COX7A2L, NDUFAF5, APEX1, VDAC2, CASP8, MRPS28, MRPL32, SDHAF4, MRPS15, ATP5F1E, MRPS27, DHRS2, IBA57, CHCHD10, SLC25A52, ALDH7A1, NDUFA8, ACACA, TARS2, EXOG, MAVS, COMT, DMPK, ACSS3, NDUFA2, FAM162A, SDSL, DTYMK, RBFA, BDH1, CLPB, NDUFB3, TRUB2, PNKD, CCDC90B, ACOT7, D2HGDH, ROMO1, SFXN1, MAOA, ALKBH7, CYP11A1, TIMMDC1, PET100, MPV17L2, CHPT1, CYCS, SOD2, NDUFA11, CROT, DNAJC15, HADHA, ADCK2, MTERF1, MRPL34, STX17, HINT1, SFXN2, MTFR1, PPOX, SNAP29, MTARC2, NDUFA6, CLYBL, TK2, GCDH, VPS13D, TMEM11, MUL1, DUS2, OTC, EARS2, GATD3, KMO, ACAA1, GFM1, FABP1, DNAJC11, MRPL50, NUDT5, MRPL48, CYB5B, ATP5MF-PTCD1, GPD2, MISO1, MRM2, DMAC2, IDI1, NGRN, MTFR1L, CYC1, LYRM7, LYRM4, MRPL30, KYAT3, SLC25A11, CSKMT, RMDN1, BOLA3, SUPV3L1, MRPL33, C15orf61, PRSS35, ECHS1, COX7A1, ARG2, LDHD, NDUFAF8, BCL2L11, CAT, SND1, SLC25A21, MRPL12, RTL10, DELE1, ADCK1, NNT, TSTD1, GHITM, VDAC3, NT5DC2, MTHFD2L, RNASEH1, DGUOK, PLPBP, NIPSNAP2, ACADSB, SLC25A15, PRELID1, DBT, SLC25A41, MCCD1, MIEF2, ALDH1B1, TRMU, NDUFS8, AGXT, GTPBP10, RFK, MYO19, TIMM17A, MALSU1, MMAA, COQ4, GSTZ1, GOT2, MFF, MIMS2, MRPL23, RSAD1, ATP23, ABCA9, HSD17B4, C1QBP, MTFMT, CCDC127, ECI1, COA8

Column: 41467_2023_38565_MOESM5_ESM.xlsx-Table_S2-4_false_positive_list-Gene_Name
Caption: A total of 1634 and 188**2**  Dataset 2
Genes (2395): GOLGB1, PCGF2, CYP1A1, ASIC1, ITGA2B, PURA, SMARCA2, TGFB1, NECAP2, CGNL1, MYC, TNC, ACTN2, PRKN, SUV39H2, CCNB1, SLIT2, TOPBP1, SENP3, AFF4, DLX1, CALR, NPM2, CREB1, PARD3, NFATC1, NRSN2, ABCC3, NID2, HDAC1, DLL1, COL4A1, ITGAX, TWF1, ZFTRAF1, MLF1, NRXN1, XRN1, SLC35A2, BAZ1B, MAPKAPK2, CD74, E4F1, EGF, ADAMTS13, WASF2, RAB37, CLN5, LDLRAP1, SPIRE1, FGD1, EBF1, RAB27A, GFRA3, MBTPS1, OVOL1, NTRK3, SGCD, CYFIP1, REC8, CACNA1A, PCDH12, FGF10, EFNB1, CLIP2, MIDN, LAMB2, CACNA1G, TACC3, SLC12A5, CA8, EIF4ENIF1, REN, ZFP36L2, RAPSN, RBL1, CLDN6, NGLY1, SHANK1, ABCB11, CLDN5, FCGR2B, TMPO, APOA1, ATP8B3, ITGA3, SLC9A3, PDLIM5, BOP1, NASP, KIF17, TRO, SUZ12, CLASP2, RAD9A, KCNJ8, CDKN2A, BCAT1, ANP32B, LIMS2, RABEP1, HOOK1, MOGAT1, RPL32, HTT, POLR1A, VASP, ALB, POU3F1, BET1L, ARL6IP1, HMGCR, CD248, SYT7, DSG2, NLGN2, WAC, PACSIN1, HTR3B, TRA2A, RPL23, SLIT1, LIMK1, LMNA, NOL6, HIPK2, PYCARD, GHRL, CAV3, HLA-DRA, GCM2, DES, LMCD1, BEX3, SCRIB, PFN1, MTA1, IREB2, FGFR3, JARID2, NUMB, RUFY1, CD59, TRIM25, GBP4, WASL, NDE1, FGF1, PCNA, FLOT1, APP, SRF, CDH2, MSN, TESMIN, FAR2, C1QL1, ATP6V1G2, CBX5, CABYR, SRFBP1, HM13, NOS2, GCLM, LIN28A, NANOG, PDGFC, SIRT2, MAFA, DSC3, H6PD, TIMP1, RB1CC1, SLC11A2, GJC1, ZNF106, TNFRSF12A, DRP2, USO1, CXCL2, ITGA8, MAP1S, PACSIN2, SRSF2, CD2AP, FLI1, CYP2E1, ITGB4, FIZ1, NTNG2, MESP2, GJB1, PPP3CA, SREBF1, NR5A1, PRIMA1, DHX9, GNL3, ABI1, CTNND1, PURB, RPS6, RAB13, PRM2, ACVR1, NENF, SUMO1, THY1, HERPUD1, SKAP2, STAT4, EP300, ARF1, RBL2, MAPK8IP3, KRT16, WDR12, SYNCRIP, CTNNA2, CTNNA3, ASPSCR1, TNXB, TNIP1, M6PR, SALL1, MACO1, SCAMP3, BPI, STX6, MED21, GRB2, NFKBIA, LUZP1, SUV39H1, CBX2, ZSCAN21, E2F2, ACRV1, WBP11, SKI, PKP3, SELENOP, BAALC, RBFOX2, IGF1, VCL, HOMER1, APAF1, ADAM7, CST6, DUSP9, DMBT1, GAD2, ALOX5, TOR1AIP1, WT1, HOPX, COPB1, GJC3, NTN4, STK11, YEATS4, NCK2, RUNX3, TEAD2, DOK7, FGF22, TUBB, ZCCHC17, PAFAH1B2, ETV3, ID2, TRIM28, GAPDHS, CCN5, POU1F1, NTRK2, NR1D1, PLAAT1, HHIP, SPAST, RSPO1, GPNMB, ADAM10, MATN3, AKAP8, RAB10, MXI1, AGRN, CEBPA, MAPK8IP2, FMNL1, LBH, PTBP1, NRBP1, DNAH8, PRKCE, TNN, GABBR2, MARCKS, COPS2, OTOA, GAS7, RGN, VMA22, RANBP1, GPLD1, FAS, PKD2L1, ZNF346, MLX, CAND2, PPM1M, TAX1BP3, API5, GPRC6A, APC, MARK2, COL4A5, ACTL6B, GAB1, SNAPIN, OLFM4, MFGE8, NPAS4, EIF6, LEMD3, HOXC8, SPN, FHL3, BICD2, NT5C1B, NUCB2, COL17A1, MACF1, MAPK1, VEGFA, COPS6, PEX13, TOP2B, DAG1, MYOM1, VPS11, NCK1, GJD3, YAF2, CD8A, JPH4, ALPK3, WDFY3, LIMS1, MED1, GCM1, UGT1A1, RHOA, LAG3, HLA-DMB, TNNT2, CRCP, CERS5, IRS1, EXT1, VRK2, SYT1, SPI1, HEXA, POU4F1, EMILIN3, IQGAP1, CDC42EP1, KEAP1, RPRM, PDIA4, DLGAP1, FRS2, HMGN5, NBN, NMNAT1, MDM2, NEFM, ACIN1, FBXO5, TPR, EFNB2, BTD, BSND, ACTN4, RAVER2, DLG3, RPS3, SBSN, FFAR4, EIF5A, JAG2, FAT1, CXCL3, YY1, PROCR, TTN, DDX4, BLOC1S1, CLIP1, SIRPA, SOSTDC1, ATP2A2, FLG, TXNIP, NUCKS1, SSTR2, EGFR, PAFAH1B3, MTA2, SLC2A4, KTN1, TIAM1, TFIP11, CD93, EFR3A, TIMELESS, CWC27, KIF22, COL18A1, DOCK3, LGALS1, TFAP2C, TCF25, SMO, RUNX1T1, PLIN1, WBP4, HES6, AP1G1, TRIM33, BCL11A, LOX, TRAPPC3, GJB6, KAT5, SOAT1, TOR1B, NPAS1, GRIN1, RIT1, PBX3, PMFBP1, SYN3, MUSK, SERINC1, SLC34A3, SLC2A8, RNF128, HIF1A, PAFAH1B1, NAA15, SNCA, MAN1A2, ULK1, AMH, ACTL6A, UBE2G2, SYN2, APOB, NXF3, ZBTB33, SMAD4, PES1, GDF11, VEGFD, POLR1G, TAMALIN, ICOS, GMCL1, FKBP4, AIRE, ELOVL2, ARSA, TRIM23, APBB2, SYT17, KCP, CROCC, GOLGA5, ITGB3, RCOR2, GABARAP, MLH3, RAB5C, VSX1, ELOVL6, TXNDC2, MCF2L, IP6K3, L1CAM, SMARCA4, ATP1B3, CCT6A, ARHGEF2, AGTPBP1, WIPF1, OXT, ABLIM1, DHX58, MAP7, NCF2, MBD4, JPH1, MITF, HDGF, CAVIN1, EOMES, FKBP9, CD44, TRPM6, KLF15, FAF1, TYRP1, ART5, VTI1B, CDT1, PTGDS, TWSG1, FN1, SLC39A5, DYNLT2, NKX2-1, RHO, UBE4B, TEAD1, OLFM1, STX4, SLBP, RTF1, SMYD1, SLC46A2, ADCY4, ASZ1, FSCN3, AKAP4, MSI1, GPS1, FSTL3, UBE2A, HLA-DQB2, PLAT, CEBPB, HPN, ARPC5, ILK, PALM, PSD2, C1RL, POU2F1, HMGA2, BLMH, EIF3L, BAG1, GLI2, CCHCR1, SLC19A2, H1-8, DLG5, CHD3, LAMA1, NPM3, AQP12A, PLA2G1B, CDK2, CYTH3, ANKRD23, COIL, UNC93B1, EPPK1, GATA3, CBX1, PER1, NUP50, PRKDC, PDCD6IP, MTF1, KLC3, H1-7, TNS1, MT3, BET1, XPA, PIWIL1, CLK3, CDC37L1, ZNF326, LAMC2, SHROOM3, IL2, CADM3, FKBP3, CPLX1, E2F8, COPS4, AGFG1, FBXL12, FZD6, SLC17A6, INPP5B, WWTR1, SOHLH1, JUN, CNGA1, SIRT1, SOX15, POLA1, BMF, PRPH, STK3, ARR3, LAMP1, JUP, PTPN18, NUP62, ENTPD1, ABCA1, LAMC1, RBMXL1, RBM19, MICALL2, AR, ARL6, RAD18, RNF111, CCND1, GJA1, DNMT3L, RNF2, VTN, ICE2, PDCD6, CNTF, FOS, SGCZ, CALCOCO1, MBD1, LRBA, PRKCZ, TENM1, SNAI2, CCT2, TEAD4, ADD3, CENPF, B4GALT1, ERAP1, PIK3AP1, PTPN12, ACY3, CLSTN1, ADAMTS14, TRPV5, SHROOM2, SLC12A6, KITLG, CCT7, NRAP, GLIS1, EVL, SNRPB, CREG2, TINF2, ACO1, SYT2, CEPT1, RYR3, NLK, MAFK, HSF1, ST6GALNAC6, PMEL, MYH2, JSRP1, HSPB2, NPNT, CUX1, FUS, CD22, CD3G, TNFAIP3, MTSS1, SDC1, PDGFA, NTN3, FGD4, BLOC1S3, RCL1, RANGAP1, PTH, AP2A1, GRHL3, MRTFB, CETN1, HIVEP3, SEPSECS, CRY2, ABCC8, CENPU, KIF1C, SPRED2, CALB2, CLSTN2, SLC36A2, RAC1, DAZ2, ADA, LIMK2, CDCA5, SLIT3, SMARCAD1, NTRK1, IGHMBP2, NDEL1, SYTL2, PLIN2, HOMER2, POU3F2, EGFL7, NECTIN1, MUC17, SV2A, CIAPIN1, NEUROG3, SLC2A1, SYF2, HNF4A, TRRAP, HNF1B, RAB6A, CD79B, TCP1, GPRIN1, TMOD1, DRAP1, EIF2B5, FLNB, WDR33, EMID1, HSD17B7, FOLH1, SMPD3, DUSP19, ITGA6, RAC2, EMILIN1, CLASP1, SGK3, BEX1, NOSTRIN, TP53INP1, CITED4, MORC1, FOXO3, CRIPTO, ARF3, TXNRD3, GLI1, AP2A2, ELK3, MCM6, MBD2, FOXL2, SPAG9, UTRN, SCAP, CDC42EP4, ENTPD2, NUP98, FOXH1, CREM, CEBPD, SRRM1, NPM1, ACER1, IL24, ITIH4, AGPAT2, SNX9, ADGRE1, AFDN, GATA6, ALDH9A1, PTGS1, CRMP1, YBX2, HEXIM1, APBB1, DACH1, PARD6B, LTBP1, OLIG2, ASIC3, ZFPM1, ME1, CADPS, POLD4, EREG, SLC38A1, ERC1, PXK, PAPOLB, ACAN, BARD1, CDK7, CDKN1A, HEXB, H3-3A, CDH13, USE1, LATS2, TOP3B, SMAD5, TESC, MYL12B, IL12B, SP3, GGNBP2, DCSTAMP, E2F4, CRIP3, GJB2, CYP3A5, LRP2, RFFL, PTGER3, RAD54L2, TCIRG1, PATJ, AIF1, TOR1A, KIT, GPR156, YIPF5, TRIB3, CHMP5, GSN, AQP12B, THYN1, TP73, ATP6V0A4, AP4B1, LMNB1, PROX1, CYP2A13, COL6A3, PTPRN2, STAT5B, COL4A3, PSMG2, SLC43A2, NRIP2, GMEB1, MYRIP, MAPKAPK5, MUC2, LMO4, CATSPER1, RPA1, SUN1, CHRNA1, EIF2S1, CHIC2, CRYAA, PROM1, GABARAPL2, USF2, FGFRL1, SNCG, PIGT, PPP1R9B, NCF4, RNF31, DCT, EEF1E1, C1QTNF1, TREML1, ARID1A, SFN, DYSF, MEIS1, NES, SIM2, CCT3, SNURF, CASC3, PTGS2, CLDN1, CXADR, OMP, NLRP5, MAFB, PSMB5, TRIM8, LNX1, SORT1, COL2A1, NGFR, DNASE2B, RABAC1, TOP1, WNK4, PRP4K, ACTL7A, TNFRSF11B, ARID3A, CDK5, AHCTF1, NR1H3, ATG9B, LCLAT1, PLA2G12A, BCL11B, THRAP3, HPS3, SYPL1, PRSS33, DEAF1, CENPH, CBX3, PMS2, PARP2, MEIG1, FANCD2, GP6, TUBG2, KLHDC3, PALS1, GRIP1, PPARG, DNMT1, GPIHBP1, CD244, HS3ST3B1, LOXL4, PKN1, PDPK1, MX2, ADAMTS7, SPACA3, STEAP3, CELF2, GNAI3, RPS6KA2, TM2D1, CGN, NISCH, SMC1B, CCK, NPPA, CAMK4, PSTPIP2, ACSS2, NIF3L1, ATXN1, GOLGA4, SNIP1, LDLR, MEIS2, ROBO1, CD276, CYGB, ILF2, SERGEF, ELAVL1, EHD3, ICAM2, PRKAR1A, CXXC4, PCDHA2, MAF, CNBP, IL10, TRIM54, MAP1LC3A, SNTB2, BCL6B, BCHE, LRP4, MTMR2, SLC22A12, E2F1, VAMP5, CASP3, TP53BP1, OTUD7B, DNASE1L3, MYOZ2, PLA2G4E, ATP7A, GRIN2A, KAT6A, ANGPTL4, GNPNAT1, IFNAR2, SHISA5, ATXN2, DMD, CSK, STAT5A, SNAP23, CXCR4, ACTR3, FXR1, ZMYND19, XRCC6, ANKRD2, TEX22, KMT2A, RHOB, CER1, LAMA2, KAT2B, KLC1, ESR1, SYNGAP1, UBE3A, POP5, POSTN, ATE1, COPB2, FUT4, UNC50, ERBB2, RYK, PROM2, AKT2, UCHL1, SPATS2, OAZ3, GOLGA1, AWAT2, BCAR1, DCC, FHL2, CREB3L4, CLDN2, SNRPD3, HOXD13, PDCD11, MSI2, AGT, RTN1, NXT1, LNPEP, HEBP2, NTF4, ANK3, ATF1, TP63, PPP1R15B, PCNT, BUB1B, CLMN, CD4, ZSWIM1, SIRPB1, PCGF6, FAR1, ARHGAP6, LTBP3, IL2RA, BCAM, EZH2, ZPR1, MNS1, CADPS2, CHRND, PSRC1, COPS8, PKD1, ZNF628, PAX6, YWHAH, SH2B2, HAND1, PTK2, MKI67, SRI, FOXK2, RC3H1, GCLC, CDX2, AKR1A1, CLDN7, TP53, WNT3A, ZNF8, HAP1, ZBTB20, ARL4D, RAD51, KIRREL3, MAPK8IP1, HSP90B1, ANKS4B, PCYT1A, MYH14, RTEL1, DOLPP1, TDRD1, DMKN, CUL1, CDH23, ZFP57, FKBP15, MT1E, MYPOP, CLDN8, NID1, BCAP31, HDAC6, DPYD, ATN1, CYP7A1, AMOTL1, TRIM13, GLCCI1, CLOCK, NCS1, YLPM1, SYAP1, AEBP2, CREG1, ARNT2, TFF3, FMR1, SLC38A3, NR0B1, HNRNPR, LTBP4, ST14, SLC5A1, SNRPD1, PTGES, PTPRC, CNNM1, BMPR2, TLX2, ZC3HC1, RFC1, SYTL1, AATF, ATF5, DGKB, CSPG4, HOXA13, SEC22B, ATXN7, FOXO1, AQP2, FBLN1, DNER, NR2E3, AQP3, PPT1, MAML1, ATP1B2, SLC8A1, CLK1, MED13L, VANGL2, ZIC2, ZDHHC3, MSH4, PRNP, MYO6, TDRD6, CELF1, TF, NR4A2, EHD2, SREBF2, MCM2, LMNB2, CHRNG, CDK4, NECTIN3, TIMP2, MYOC, ZNF366, ESAM, STAT1, COPS3, IL17RB, FRAS1, ATP7B, HNRNPA1, HNRNPC, TOB1, CACNA2D2, PSMB3, CRYAB, RBM6, ADK, OPN1SW, DDIT3, CR2, SIX3, CD86, JAG1, TCL1A, GATA4, DPP4, NEK2, PITPNM2, MAP2, HASPIN, CLDN3, DLGAP4, EGR2, TLE1, ATP1A3, FJX1, NUMBL, MAN1A1, LIN7A, TNIP2, PKNOX1, IKBKG, P4HB, AURKC, ODF1, MAPT, CARD11, COL13A1, IFITM3, ADIPOQ, PRX, RANGRF, IFT88, KHDRBS1, RUNX2, VPS18, ATP1B1, HNF1A, SP1, DAXX, SEC23B, NKX2-5, ATM, ABRA, GORASP1, STMN1, BMP2K, RIOX1, LUM, TRIM3, VRK1, NXN, PUS1, RESP18, ACTG1, ACTN1, ANGPTL6, DOK3, THBS1, PLIN4, ATP6V0B, CASP2, CLCA4, HELT, RSBN1, BTLA, GAP43, MYO7A, NCOA6, ABT1, EAF2, SLC39A6, PACS1, JMJD6, WNK1, TRIM10, MRTFA, SDC4, RHCG, LEF1, RGR, RYR1, NR1I3, ICOSLG, CDCA4, NEURL1, DLG2, RAPGEF4, MYO1A, MED24, CDC6, IFT57, GJB3, CASP9, SYK, MYO18A, MATN2, GHR, HCFC1, ZNF467, MBNL1, DBN1, INSM1, PAXIP1, CLCA1, DPYSL5, SGCG, HEY1, ATF4, RDX, RING1, CAV2, SYP, RPL7A, TFRC, OC90, RARA, COL4A2, CDH5, CACYBP, PCDHGB1, BMP2, TBR1, NEK6, SLC30A7, CITED1, POLK, TGM1, SPZ1, NHERF1, CDC42EP5, GGN, BECN1, CALML5, LRCH4, EIF4E, RAB34, SETDB1, TCF4, TCEA1, TBL1X, TEKT1, ASF1B, CDO1, ZC3H8, XPC, CD247, PLA2G4D, GLI3, ACOT1, GCKR, TRIM11, IL2RG, CENPA, CORO7, CDR2, DSTN, ZNF830, KAT8, TNFRSF13C, MAP3K12, CALCR, RHOC, IFRD1, TCF12, PAK1, IGF2R, ITGAL, CCN2, GOPC, RGS14, TUBD1, SMC3, SRPK2, ZBTB32, NTNG1, FZD3, AFMID, ITGAM, PRKAG1, CNGB3, B3GALT6, MAST2, NANS, MCM3AP, DIDO1, PLA2G4F, STXBP3, TNK2, SOX9, WRNIP1, TRIM9, PTPN13, CENPK, ATP2A3, GJD4, GLCE, FCGR1A, NAA10, PSMD13, PIDD1, ENPP6, MACROH2A1, EIF2AK3, PRKAA2, TBPL1, HABP4, TSN, RELA, OSTM1, EZH1, RGMB, SUDS3, MLH1, SPAG5, DGKA, TLX3, LLGL1, DNAJB11, CDKN1C, HCN1, RAI1, PRKG1, ISL1, VPS16, PTK6, CTBP2, CYP4A11, TGOLN2, SCAMP1, CBX8, ABHD5, ICAM5, VAV2, TRIM16, ATF7IP, MYO1C, NAV1, NUFIP1, PAWR, ICA1, ADRB2, ATP1B4, RARG, FKTN, NCOA3, ATP6V1G1, ZNF318, NPHS2, CISH, SMARCA5, KLF9, KCNK1, LAMB1, GZF1, SKOR1, PIKFYVE, SYT11, NECAB3, NECTIN2, TSGA10, ANKFY1, MID1, CSRP3, DSC1, STAP2, PVALB, IFI30, PADI6, MCHR1, RFXAP, NFE2L2, TRAPPC4, CLEC7A, LHFPL5, AMPH, MELK, CLCA2, EEF1A1, XIAP, MLPH, ADAM9, E2F5, RTN4R, TRIM7, PACSIN3, CDC25C, GHDC, NKX2-2, PIAS4, ASIC2, AXIN1, GFAP, PBX2, NFATC2, NOC3L, ZEB1, DTNBP1, PAX5, MIB2, TRAF6, LBX1, GRM1, EEF1A2, TRIM27, OPHN1, CYSLTR1, NCF1, HLA-A, PKN2, NUP160, SRSF10, CD34, BLOC1S6, FSCN1, EWSR1, MPDZ, ITGA5, SMAD3, TNFSF12, MYO5A, PML, GRIA1, VIM, ZBTB16, LAMA5, DSG1, CANX, MYOCD, CLDN19, TLR9, ACTL7B, MSRB1, MTMR7, TLE5, CATSPER2, PCLO, CACNA1S, PIGO, FBXO10, MYOD1, MYOZ3, RBBP7, RGS13, PCDH15, PECAM1, NEUROD1, ITGB1BP2, FBL, HES1, PPFIA2, GABBR1, MS4A2, GINS1, CBY2, PBX1, LCTL, BARX2, PODXL, SPIN1, CLK4, RTKN2, IKZF1, LGALS3, SPTAN1, AJUBA, BRWD1, IER2, BUB1, RBBP4, SH3GL3, SSB, OPN1LW, CD1D, UBE2J2, MTA3, ZFP36L1, EIF4G1, SELENOM, PARD6A, TRPV4, MAD2L1, AKT1S1, RPGR, GPA33, EIF2AK1, ARTN, TYR, TRIM29, OSTN, PRKCB, BACH2, STK39, NXF1, CROT, GRID2, TLN1, MST1R, GOSR1, KCNJ11, PKNOX2, NFAT5, MAPRE1, SAMD4A, IP6K2, RFXANK, NR2F1, CTSE, SYNDIG1L, NLGN1, NEIL2, ODF4, CDK11B, TNF, NOTCH2, NEIL1, LAMA3, TBATA, SLC12A2, FGFR2, CD3D, DVL1, TXNRD1, RGS3, ABL1, FOXA1, SHROOM4, USH1C, MAGEE1, SOX2, CDH3, PIAS3, SYT13, ENTPD3, VEZF1, SPRED3, STAT3, TMEM50A, GABPA, B3GALT1, PRKCI, TIAM2, ADD1, HIP1R, SCYL1, TMSB4X, EHMT2, MYH6, DLGAP3, H1-0, NAMPT, BTK, ZNF560, GJC2, RAB3C, PRF1, SMAD1, PLCH2, ADCY5, SYNPO, SLC6A1, DYNLT1, TGFB1I1, SMAD2, STOML3, TRPM4, ABCB1, SUMF2, KCNK2, GPBP1, CADM1, JPH2, GRM3, RPGRIP1, DDI2, NEDD4, NR6A1, DDX56, VGLL2, PHC2, SYTL3, CYP2D6, SHH, EDN1, TECTA, ARHGAP35, GJA3, SAC3D1, VCP, PIK3R1, BCL6, LEP, SIK1, S100G, CEP57, LIN7C, VWA1, SYNC, RAB5B, STRBP, NOG, RELN, ITCH, ARVCF, LYVE1, AIPL1, FCER2, LIMA1, TSNAXIP1, CCT5, HCRT, C1QTNF7, NUSAP1, WAS, DCTN2, SPTBN4, CLK2, SCARB1, ETS1, MYH11, PNN, PTBP2, PKD2, SMPX, EYA3, RAB2A, SRSF1, BRCA1, CLEC1B, HEMGN, ABCC2, RANBP9, TOPORS, SIN3A, BRCA2, BCL10, TAF7, PELI2, BAZ1A, NCOA2, ARHGDIA, AKAP7, DNAJC3, KCNH2, TMPRSS6, HELLS, SSTR1, HMGB3, CDK9, POR, NME1, MRO, PLCD1, SUMF1, RIF1, ITGB1, RASA1, CDC16, TOP2A, ANP32E, HSPB1, DYNLL2, DTNB, CHRNE, CPLX4, NTF3, COL4A6, SLC26A5, HMGB1, NDN, NXF2, GKN1, CDH6, LAMA4, ANKRD1, POLR1B, LUC7L, HAPLN1, PIGB, DDX20, JRK, FOXJ1, GKAP1, SNAI3, CNTN2, ARHGAP32, GSDMA, KCNE1, EPPIN, KLRB1, SLC17A8, MAN2A1, FASN, TMPRSS11E, CALD1, KIF5A, PXN, RALGAPA1, CDKN2AIP, AHR, NRIP1, ONECUT1, PHOX2B, NR4A1, RNF6, PIWIL2, XIRP1, NUP210, RAB4A, PPM1G, CP, TCFL5, AHCY, VAMP2, HNRNPDL, MYH9, LASP1, POLR2J, WTAP, TRIM24, ATG5, FGF2, NFKB2, GMNN, POLR2C, H2AZ1, EHD1, PCSK1N, ARPC2, CUZD1, CHEK1, ANXA7, CACNA1C, BHLHA15, PHAX, TEP1, TNFRSF4, PRM1, TJP1, HIRA, RAB27B, CD47, SOD3, SNX1, AQP5, SELL, NHERF2, LCP1, TIA1, PRKAB1, KATNB1, CDH11, PARG, POU6F1, VRK3, DLX2, HGS, ATP1A2, DCTN3, MMEL1, MATN1, CDH1, MAPK3, BLM, PLEKHF1, MAPK6, SLC6A18, HHEX, PROK1, RETSAT, NCOR2, GFRAL, PICALM, SNX17, SYNJ1, ATP2B2, SLC34A2, MSH6, STAT2, BRD2, NFKBIZ, STK4, BDNF, SLC2A9, MAP3K20, RGMA, LPIN1, ARHGAP1, DNMT3A, SV2C, STMN2, SAR1A, CHRD, BMP7, CPLX3, ASPN, IL4I1, UBE2B, GLIS3, DMAP1, LAMP2, CUX2, CEBPG, KIFC3, CDKN1B, VPS4A, SCEL, RAB1A, DUSP16, POLA2, FBXW7, PPP2CB, RPL12, LSR, CAPZB, INSR, FOXA2, ZAP70, ABHD14A, ANAPC1, NUCLEOLIN, GDF7, UBE2E3, KAT2A, CAMK1G, RACK1, ATP6V0A1, PREP, SLC2A2, RP1, DTNA, ATP6V1B1, RETN, LAMP3, GPRC5D, CLSTN3, BMAL1, RTN4, ZFPM2, MGA, CD5, TJP2, MTMR1, LYNX1, SET, AGTRAP, NOL12, NECAP1, OVOL2, HOXA9, ECM1, MLXIPL, KMT5B, ARF4, AKAP9, CAV1, CPNE6, EDA, HR, PDLIM1, CREBBP, CPEB2, TAC1, MCM7, CD3E, CUBN, ALCAM, EEA1, GLRA1, JPH3, SLC26A6, MIOX, ADAMTS1, POU4F2, P2RY13, PHOX2A, ARHGAP31, ZIC5, CRX, HIVEP1, SIN3B, ABL2, SMN1, TCF7L2, MBP, HPS4, ANXA6, EPHB1, BRDT, MYH7, SERINC3, OLFM3, EED, PIGF, HLA-DQA1, SURF6, VWA2, SYN1, ACOT7, MYOZ1, SLC15A2, STXBP5, BBS4, ENPEP, CALB1, CENPE, ACTR10, RAB3B, ABCC9, RAB3D, CD28, CEACAM21, RNF17, INCENP, COPS5, H2AX, ATG9A, CIT, IL27, MYH10, CD79A, GRM5, GTF2H1, COL5A3, MYCN, ARPC3, TIAL1, THAP12, VEZT, SYTL4, XRCC5, AZI2, S100B, L3MBTL2, STAU1, ADAMTS2, CD200R1, TUBG1, ADAM8, NAGK, ANKH, FLOT2, DYRK1A, SIM1, ARHGAP33, BMI1, GATA1, METTL8, ANXA1, SETBP1, USP7, PORCN, PARVA, MEA1, FBXW2, TRPV2, EZR, NOTCH1, AKAP3, ATRX, MEF2D, NR2F2, GOLGA3, CCNT1, SYT5, BRAF, EDEM1, HDGFL3, MSH2, TCF3, KLF6, COL26A1, CFD, NEU1, HIPK1, ARF6, NEDD8, CETN2, SNTA1, NKX6-1, LMAN1, PBRM1, TFDP1, ZNF354C, TNFRSF13B, MYOG, SPTB, PPP1CA, SP7, SCNM1, CYS1, MAP2K5, IL2RB, SLC17A5, BACH1, DNAJB6, DNAJC1, IFNG, KLC2, ROBO2, PRDX6, UBQLN4, PHF5A, SPAG16, CASP1, C1QTNF2, PRKCQ, ORC2, ACTB, ANXA2, POLR1E, MBD3, RP9, BANP, AMN, ABI2, EYA2, TOR1AIP2, NHERF4, VAV3, ROBO4, EDAR, GOSR2, AFP, NFYA, KATNA1, POU2F2, SATB1, DEDD, RAB5A, VAPA, PLAGL2, CD19, MRC1, CD69, ITSN1, EIF4G2, SCGB3A2, FEZ1, PTPRZ1, RPS19BP1, MALT1, SYNE1, GSK3B, TLR2, BIRC5, SEMA4F, CCT4, FCER1G, ZNF319, RNF7, CFLAR, CIMAP1A, MRE11, MED9, LIN7B, CXXC1, ZNF207, TTF1, PEBP1, BLOC1S2, IL22RA2, TIPIN, VPS36, SDCCAG8, NRSN1, PCDHGA12, RB1, KLK11, PCSK9, TC2N, S100A1, TNR, PDPN, ESPN, MECP2, PIK3CA, TRPM7, PDIA3, CASK, SUFU, ENAH, ZIC4, TBP, BNC2, ABCB4, GRIN2B, KIF5B, CNTNAP4, P3H1, YBX3, CTR9, GIPC1, CITED2, TIMP3, DNM1, SORBS1, HLA-DMA, FKRP, SKP1, CSF1R, NR1H2, RYBP, CAP1, NR3C1, SPAM1, CTNNA1, CALCA, TRIM36, SEC23A, TBX6, EFHC1, METRN, FGF7, RHEB, EFTUD2, SORBS3, NFATC3, IL7R, HOMEZ, CKAP4, WHRN, HSPA5, SPP1, TH, RPS6KA1, AKT1, SULT1C3, SERHL2, MAPK14, E2F7, SV2B, MED19, TRIM26, ASCL1, DRC4, VAMP7, TSNAX, NFASC, TNK1, CD8B, SERPINF1, NPAS3, BLZF1, ADAM28, PITX2, EQTN, CCNA2, ACHE, VPS41, FCER1A, STAT6, HNRNPL, UACA, MYB, PSTPIP1, TGFBI, SNAI1, MID1IP1, TRIM6, PINX1, SLC18A3, COL4A4, TSHR, KMT5C, COPE, TRIM21, BACE1, ZNF496, CHL1, KISS1R, SEMA3C, DBF4, CD40, CERS4, ATP6V0A2, STAG3, MED16, PER2, SIX1, RPTN, BMPER, NRG1, SIK2, CLDN4, TBX2, ERBIN, DAPK1, MYH3, MIB1, DBNL, TECTB, HSF2, TRIM35, EPO, CD300A, ZNF148, DNMT3B, DLG4, SWAP70, CETN3, CTTN, PDLIM7, MCOLN3, SIPA1, BHLHE40, POU5F1, NFAM1, GINS4, IFT20, SYCP3, ADAM17, PROZ, HJV, ASCL3, NCAM1, NFKB1, FEV, MYBBP1A, SYT4, SNTB1, FBXO15, RASGRP3, ABCC1, AMOT, PLD2, RBM8A, MLXIP, STC1, UBTF, GOLGA2, ZFP36, ZRSR2, CDHR1, NACA, VCAN, RAB7A, SRA1, HAND2, RGS18, CCNH, MYH8, BSN, RAB3A, SPTBN1, CACNA1B, SLC39A4, GGT5, RCAN1, TRIM32, LGMN, PLP1, ARNT, NCAPD2, TFEB, NTAN1, ONECUT3, POLR1D, CHRNB1, CNGA3, ATG16L1, STK38L, CTSS, ERBB3, ARAP3, SYNGR2, SH3RF1, ADCY2, BRD4, GPAT4, ATP2A1, TGFB2, PPP1R9A, PLEC, HPRT1, CFL1, SYCP1, VPS26A, PDX1, CBFB, NOLC1, SLC9C1, HDAC2, POU4F3, ALS2CL, RAD51AP1, SOX4, USP14, LAT, USP9X, CTCF, ERN1, PPP5C, HDAC5, CD63

Column: 41467_2023_38565_MOESM5_ESM.xlsx-Table_S2-6_Membrane_complexes-Unnamed_6
Caption: A total of 1634 and 188**2**  Dataset 2
Genes (78): PMPCA, UQCRFS1, TOMM6, UQCRC1, MT-CO3, UQCRQ, TIMM10B, COX6C, ATP5F1E, ATP5F1C, GRPEL2, NDUFV1, SDHA, NDUFS1, UQCR10, MT-CO2, TOMM7, COX7B, TIMM23, TIMM9, TOMM22, ATP5PB, PMPCB, MT-ND6, ATP5MC1, UQCRC2, MT-ND2, ATP5PF, MT-ND5, UQCRB, DNAJC19, COX6B1, MT-ND1, COX4I1, TOMM70, TIMM17A, NDUFS3, CYC1, COX5B, PAM16, TIMM17B, TIMM50, UQCRH, COX6A1, COX8A, NDUFS2, NDUFS8, UQCR11, TIMM8B, MT-ATP6, COX7A1, TIMM21, MT-CO1, MT-ND4, MT-ND4L, TIMM8A, SDHB, COX7C, FXN, GRPEL1, MT-CYB, SDHD, MT-ND3, TIMM13, COX5A, TOMM40, ATP5PD, HSPD1, NDUFV2, ATP5F1B, TIMM44, TOMM5, NDUFS7, TOMM20, ATP5F1D, SDHC, TIMM10, ATP5F1A
